Source: Rummagene, which extracts columns of genes from supplementary tables. Genes are given as human symbols even where the study used another organism, and not in the table's order.

Genes (1241): A2M ABO ACCS ACOT11 ACOT8 ACSL6 ACTL6B ACTN2 ACTN3 ACVRL1 ADAM12 ADAMTS12 ADAMTS16 ADAMTS20 ADAMTS3 ADAMTS5 ADAMTS7 ADAMTSL1 ADAR ADCY4 ADCY8 ADCYAP1 ADM2 ADORA1 ADRA1A ADRA1D ADRA2B ADRB3 AFAP1L1 AGAP1 AGTR1 AGTRAP AJAP1 AKAP19 AKNA AKR1B1 AKR1E2 AKR7L ALDH1A2 ALDH1L1 ALDH5A1 ALDOC ALKAL1 ALOX15 ALX1 ALX4 AMER3 ANGPTL2 ANK1 ANKH ANKRD30B ANKRD34B ANKRD34C ANKRD45 ANPEP ANXA2R AP1G1 AP2A2 APC APCDD1L APCS APMAP APOBEC3C APOL6 ARHGAP20 ARHGAP40 ARHGEF7 ASCL1 ASCL2 ASIC2 ASPG ASPNAT ASTL ASTN2 ATOH1 ATP10A ATP5MC2 ATP6V0C ATP6V0D1 ATP6V1B1 ATP6V1B2 ATXN7L1 B2M B3GAT2 B3GNT7 B4GALT6 BAIAP3 BARD1 BARHL2 BATF BCAN BCAS4 BCL6B BCO1 BDNF BEND6 BHLHE22 BHLHE23 BICC1 BLOC1S1 BMP3 BNC1 BOLA3 BOLL BPIFB1 BRD4 BSX C10orf88 C11orf87 C12orf42 C14orf39 C1QL1 C1QL2 C1S C1orf87 C1orf94 CA10 CA3 CACNA1E CACNA1G CACNA1S CACNG8 CADPS CALCA CAMKV CANX CARD16 CARTPT CAVIN3 CBLN2 CBLN4 CBS CBX5 CCDC102A CCDC178 CCDC181 CCDC8 CCK CCND2 CCNJ CD1C CD200 CD248 CD40 CD55 CD80 CD81 CD9 CDH18 CDH23 CDH3 CDH4 CDH5 CDH7 CDH8 CDH9 CDK5R2 CDK6 CDKL2 CDKN1A CDO1 CDX2 CDYL CELF2 CFAP107 CFAP161 CFAP46 CFAP65 CFAP74 CFAP95 CFTR CHAT CHCT1 CHGB CHL1 CHODL CHRM2 CHRNA6 CHRND CIDEA CKM CLDN11 CLDN6 CLEC11A CLIP4 CLU CLVS1 CLVS2 CNR1 CNTLN CNTN2 CNTNAP2 CNTNAP5 COL11A1 COL11A2 COL12A1 COL16A1 COL19A1 COL1A2 COL21A1 COL23A1 COL24A1 COL26A1 COL5A2 COP1 COX6B2 CPAMD8 CPEB1 CPM CPNE7 CPNE8 CPNE9 CPXM1 CR1 CR1L CRABP2 CRHR2 CRIP3 CRISP2 CRMP1 CROCC CRTAC1 CRYAB CRYGD CSDC2 CSMD3 CSRP2 CTNND1 CTPS1 CTSA CTTNBP2NL CUL1 CXCL1 CXCL14 CXCR1 CYB5R1 CYP1A1 CYP21A2 CYRIA CYS1 CYSTM1 CYTL1 DAB1 DACT2 DAW1 DBF4 DBX1 DDAH2 DDIT4L DDX25 DEGS1 DEMA1 DENND1C DEPDC5 DEUP1 DGKI DGLUCY DHX36 DHX40 DIO3 DISP2 DKK2 DKK3 DLEC1 DLK1 DLX5 DMRTA2 DNAH10 DNAI3 DNAJC4 DNAJC6 DNM3 DPH1 DPP10 DPP6 DPYS DPYSL4 DPYSL5 DRC11 DRC8 DRD2 DRD4 DRD5 DSC3 DSCAM DSCAML1 DSE DTNA DUOX1 DYNLT4 DYNLT5 DYRK3 DZIP1 E2F6 EBF1 ECE2 ECRG4 EDN3 EDNRB EFEMP1 EFS EGFLAM EIF1B ELAVL3 ELF1 ELN ELOVL3 EMX2 EN2 ENPEP ENPP2 EOMES EPHA10 EPSTI1 ERGIC2 ERICH5 ERICH6B ERMN ERN1 ESR1 ETV2 EVA1C EVX2 EYA4 F2RL3 FABP3 FABP5 FADS2 FAHD2B FAIM2 FAM135A FAM135B FAM43B FAM78B FAM89A FAS FAXDC2 FBLIM1 FBLN2 FBN1 FBN2 FBRSL1 FBXO39 FBXO47 FBXO6 FCAR FER1L5 FERD3L FERMT2 FES FEZF2 FGF12 FGF3 FGF8 FLI1 FLRT2 FLT1 FMN2 FMOD FNDC1 FOXA2 FOXB1 FOXB2 FOXC2 FOXE1 FOXF2 FOXG1 FOXI3 FOXL2 FRZB FXYD7 FZD10 GABBR2 GABRA1 GABRA4 GABRB2 GABRD GABRG2 GABRG3 GAD2 GAL3ST3 GALNT13 GALNT17 GALR1 GALR2 GAREM2 GAS2 GAS7 GATA4 GATA5 GBX2 GCA GCM2 GDAP1L1 GDF1 GDF7 GDNF GFI1 GHSR GIT1 GJA3 GJA4 GJA5 GJD2 GLB1L3 GLI3 GLIPR1L1 GLIPR1L2 GLIS3 GLP1R GLT1D1 GLYATL2 GNA15 GNAL GNG4 GNPNAT1 GOLGA4 GOLGA8A GP2 GPATCH2L GPD2 GPR137B GPR150 GPR83 GPSM3 GPX3 GREM1 GRIA4 GRID1 GRIN2A GRIN2B GRM3 GRM6 GRP GSC2 GSS GSX1 GUCY1B1 GUCY2D GYPC H1-1 H2AC14 H2AJ H2BC18 H4C13 H4C6 HAAO HAL HAND1 HAPLN3 HAPLN4 HAS1 HAS2 HDAC9 HECW1 HES3 HES6 HFM1 HHIP HIF3A HLA-DMA HLX HMSD HMX2 HMX3 HNF1B HOPX HOXA1 HOXA10 HOXA2 HOXA4 HOXA5 HOXA6 HOXA7 HOXA9 HOXB13 HOXB4 HOXB7 HOXC12 HOXC13 HOXC9 HOXD10 HOXD11 HOXD12 HOXD13 HOXD8 HOXD9 HPCA HPSE2 HRH3 HRK HS3ST2 HS3ST3A1 HS3ST4 HS3ST6 HSPA1B HTR1A HTR1B HTR4 HTR5A HTR7 HTRA1 HTRA3 HVCN1 ID4 IFNGR2 IGF2BP1 IGF2BP3 IGFBP3 IGSF21 IHO1 IL23A IL4I1 INA INSM1 INSYN2B IQCN IQSEC1 IRAK3 IRF4 IRF8 IRX1 ISL1 ISL2 ISM1 ITGA8 ITGB3 ITIH5 ITPRIPL1 IZUMO2 JAK3 JAM2 JAM3 JDP2 KCNA1 KCNA2 KCNA3 KCNA4 KCNA6 KCNAB2 KCNC1 KCNC3 KCNE1 KCNE3 KCNH7 KCNH8 KCNIP1 KCNIP4 KCNJ2 KCNJ6 KCNK12 KCNK2 KCNK3 KCNK9 KCNMA1 KCNMB2 KCNQ1 KCNQ5 KCNS1 KCNS2 KCNS3 KCTD12 KEAP1 KHDRBS2 KIAA1217 KIAA1614 KIF19 KL KLF11 KLF14 KLHL17 KLHL21 KLHL3 KLHL38 KLK7 KNG1 KRT19 KRT32 KRT7 LAMA2 LAMA4 LAMP5 LAYN LCE1D LCE3A LCP2 LDHB LDHD LEMD1 LEP LGI1 LHCGR LHFPL2 LHFPL3 LHFPL4 LHX1 LHX8 LIMD2 LIN28A LIN28B LMBR1L LMO2 LMO4 LMOD1 LNX1 LOC728743 LONRF1 LPAR1 LPAR3 LRAT LRFN5 LRP4 LRRC3B LRRC4 LTBP4 LTC4S LUZP1 LVRN LY6G5C LYPD5 MACC1 MACF1 MACROH2A1 MAD2L2 MADCAM1 MAFB MAGI2 MAL MAP1A MAP3K9 MAP4K1 MAPK10 MAPK4 MARK1 MARVELD1 MAST4 MCAM MCF2L MCOLN2 MDFIC MDGA2 ME3 MEA1 MEGF10 MEI1 MEIOC MEIS2 METAP1 METTL24 MFSD1 MGAT5B MINPP1 MIXL1 MLLT10 MME MMP14 MMP23B MNX1 MOGAT3 MOV10L1 MPDU1 MRM1 MSC MT3 MTCL3 MTNR1B MUC1 MYBL2 MYCL MYEF2 MYH14 MYO7A MYOD1 MYPOP N4BP2L1 NAALAD2 NACAD NAGS NCAM2 NCKAP5 NDNF NDRG2 NDRG4 NDUFAF3 NDUFAF6 NDUFS2 NEDD4 NEFH NEFM NEIL3 NELL1 NETO1 NEU1 NEUROD1 NFKBIL1 NID1 NID2 NKAPL NKX2-1 NKX2-2 NKX2-3 NKX2-4 NKX2-6 NKX2-8 NKX6-1 NKX6-2 NLRC5 NMBR NOTUM NOVA1 NPAS4 NPBWR1 NPHS2 NPPC NPR2 NPTX2 NPY NR2E1 NR2F1 NR2F2 NRG1 NRIP2 NRIP3 NRN1 NRXN1 NT5C1A NTNG2 NUP58 NWD2 NXPH2 OAF OBI1 OCA2 ODC1 OLFM3 OLIG2 OLIG3 ONECUT1 ONECUT3 OPCML OPRM1 OR10J5 OSR1 OTOP1 OTOP2 OTX1 OTX2 OVCH2 P2RX7 P2RY6 PACSIN3 PALD1 PALM2AKAP2 PAM PAMR1 PANX2 PAPOLB PAQR9 PARVA PAX1 PAX3 PAX5 PAX6 PAX7 PAX9 PCBP1 PCDH17 PCDH8 PCDHA1 PCDHB14 PCDHB15 PCDHB3 PCDHB4 PCDHB6 PCDHGA4 PCSK1 PCSK2 PDCD1 PDCD1LG2 PDE1C PDE4B PDE9A PDGFA PDGFRA PDGFRB PDLIM2 PDLIM4 PDPN PDX1 PEAR1 PENK PER1 PET117 PFN3 PGAP4 PHACTR3 PHC3 PHETA1 PHLDA3 PHOX2A PHOX2B PHYHIPL PI15 PICALM PIEZO2 PIGV PIK3R1 PIP PITX1 PITX2 PKDCC PKN1 PKP1 PLAT PLAU PLCE1 PLD5 PLEKHG3 PLEKHG7 PLEKHN1 PLK5 PLPPR2 PLPPR3 PLSCR4 PLTP PLXDC1 PNMA8A PNPLA5 PODN POLD2 POLE2 POMC PON3 POPDC1 POU2AF3 POU2F2 POU3F3 POU4F1 POU4F2 POU4F3 PPFIA2 PPP1R12C PPP1R14A PPP1R14C PPP1R16B PPP1R18 PPP1R2 PPP2R3A PRAC1 PRAC2 PRAP1 PRDM13 PRDM14 PRDM16 PRDM5 PRDM8 PRDX5 PREX2 PRICKLE2 PRKCB PRKG1 PRLHR PRMT8 PROK2 PROKR2 PROM1 PRR14 PRR35 PRRX1 PSD PTCH1 PTF1A PTGDR PTGER2 PTGS2 PTH2 PTN PTPRN PTPRO PTPRR PUS3 PXDC1 PYCARD PYGO1 PYY QRFPR QSOX2 RAB12 RAB19 RAB22A RAB6B RALBP1 RALYL RASGEF1B RASGRF2 RASGRP2 RASSF1 RASSF10 RASSF2 RASSF6 RAX RBBP8NL RBFOX1 RBFOX3 RBP1 RCL1 RELN REM1 RETREG1 REX1BD RFX4 RFX8 RGL3 RGS17 RGS22 RIIAD1 RIMBP2 RIN2 RING1 RIPPLY2 RIPPLY3 RNF182 ROBO1 ROBO4 RPH3A RPS6KA2 RSPO1 RSPO2 RSPO4 RUNX3 RUSC1 RYR1 RYR2 RYR3 S100A8 SALL1 SALL3 SAMD13 SCARA5 SCD5 SCG3 SCGB3A1 SCGN SCN3B SCNN1B SCUBE1 SCUBE3 SDHAF1 SELENOH SEMA4B SEMA7A SERPINA12 SEZ6 SFRP1 SFRP2 SFRP5 SFXN5 SGIP1 SGK1 SH2B3 SH3D19 SHISA3 SHOX2 SIGLEC12 SIL1 SIM1 SIM2 SIPA1 SIX6 SKOR1 SLC10A4 SLC12A5 SLC13A5 SLC16A1 SLC16A12 SLC18A2 SLC18A3 SLC1A2 SLC1A3 SLC22A16 SLC22A3 SLC24A2 SLC2A2 SLC30A10 SLC30A2 SLC32A1 SLC35C1 SLC35D3 SLC35F1 SLC35G2 SLC38A11 SLC38A4 SLC44A2 SLC47A1 SLC49A3 SLC52A3 SLC5A7 SLC60A1 SLC6A1 SLC6A15 SLC6A2 SLC6A3 SLC6A5 SLC7A10 SLC7A4 SLC9A3 SLF2 SLFN11 SLFN12 SLIT2 SLITRK3 SMIM43 SNAP25 SNAP91 SNCA SNCAIP SND1 SNRPF SNTG1 SNX21 SNX32 SORCS3 SOSTDC1 SOX1 SOX11 SOX14 SOX17 SOX18 SOX21 SOX8 SP140L SP9 SPAG6 SPARC SPATS1 SPHKAP SPMIP5 SPRED2 SRD5A2 SRRM4 SRSF10 SRSF7 SSTR3 SSTR4 ST6GAL2 ST6GALNAC3 ST8SIA3 ST8SIA5 STAC STAC2 STAG3 STAT5A STK33 STMN2 STX1B SULF1 SUN2 SUSD5 SV2C SWSAP1 SYCP2L SYDE1 SYN2 SYN3 SYNDIG1 SYNDIG1L SYNE1 SYNPR SYPL2 SYT6 SYTL1 TAC1 TAFA5 TAL1 TATDN2 TBC1D1 TBC1D23 TBR1 TBX1 TBX18 TBX2 TBX20 TBX21 TBX5 TBXT TCERG1L TCF15 TCF4 TCL1A TEKTL1 TET1 TF TFAP2C TGFBR1 TGM2 TGOLN2 THBS4 THSD7A THY1 TIMP2 TLCD3A TLNRD1 TLX1 TLX2 TLX3 TM4SF1 TMEM100 TMEM11 TMEM121B TMEM126B TMEM132C TMEM132D TMEM176B TMEM179 TMEM184A TMEM196 TMEM45A TMEM45B TMEM74B TMEM97 TMPRSS2 TNF TNFRSF10D TNFRSF8 TNRC6B TOM1 TOR4A TOX TOX2 TP73 TRABD TRIB2 TRIM13 TRIM17 TRIM38 TRIM67 TRIM71 TRIM9 TRIP10 TRPC6 TRPC7 TRPM2 TSPAN2 TSPYL5 TSTD1 TTBK1 TTC23 TTC27 TTYH1 TUBA4B TUBB6 TWIST1 TXNDC11 TXNRD1 UAP1L1 UBA7 UCK1 UCP1 UFSP1 ULBP1 UNC5D UNCX UQCC1 USP44 UTF1 UTP25 UTS2B VAMP8 VANGL2 VAX1 VCAN VENTX VGF VGLL2 VGLL3 VIM VIPR2 VLDLR VPS28 VPS54 VSTM2A VSTM2B VSTM4 VSX1 VSX2 VWC2 WFDC5 WIF1 WIZ WNT16 WNT2 WRAP73 WT1 XKR4 YAP1 YBX2 YPEL1 ZBTB16 ZBTB47 ZC3H12D ZDBF2 ZDHHC22 ZFP42 ZFR2 ZIC1 ZIC4 ZIC5 ZIK1 ZKSCAN7 ZNF132 ZNF154 ZNF177 ZNF208 ZNF283 ZNF300 ZNF334 ZNF385A ZNF454 ZNF471 ZNF48 ZNF501 ZNF502 ZNF512 ZNF513 ZNF518A ZNF560 ZNF577 ZNF578 ZNF660 ZNF662 ZNF667 ZNF677 ZNF75A ZNF804A ZNF814 ZNF85 ZPBP ZSCAN12 ZSCAN18 ZSCAN23 ZSWIM2
Column: Table_1.xlsx-TableS1-Unnamed_14
Caption: sites and 134 downregulated sites. The detailed differentially methylated CpG sites are shown in **Supplementary Table S1**  Click here for additional data file

Genes (1133): A2M ABO ACCS ACOT11 ACOT8 ACSL6 ACTL6B ACTN2 ACTN3 ACVRL1 ADAM12 ADAMTS12 ADAMTS16 ADAMTS20 ADAMTS3 ADAMTS5 ADAMTS7 ADAMTSL1 ADAR ADCY4 ADCY8 ADCYAP1 ADM2 ADORA1 ADRA1A ADRA1D ADRA2B ADRB3 AFAP1L1 AGAP1 AGTR1 AGTRAP AJAP1 AKAP19 AKNA AKR1B1 AKR1E2 ALDH1A2 ALDH1L1 ALDH5A1 ALDOC ALOX15 ALX1 ALX4 ANGPTL2 ANK1 ANKH ANKRD30B ANKRD34B ANKRD34C ANKRD45 ANPEP AP1G1 AP2A2 APC APCDD1L APCS APOBEC3C APOL6 ARHGAP20 ARHGEF7 ASCL1 ASCL2 ASPG ASPNAT ASTL ASTN2 ATOH1 ATP10A ATP6V0C ATP6V0D1 ATP6V1B1 ATP6V1B2 ATXN7L1 B2M B3GAT2 B3GNT7 B4GALT6 BAIAP3 BARD1 BARHL2 BATF BCAN BCAS4 BCL6B BDNF BEND6 BHLHE22 BHLHE23 BICC1 BLOC1S1 BMP3 BNC1 BOLA3 BOLL BRD4 BSX C10orf88 C11orf87 C12orf42 C14orf39 C1QL1 C1QL2 C1S C1orf87 C1orf94 CA10 CA3 CACNA1E CACNA1G CACNA1S CACNG8 CADPS CALCA CAMKV CANX CARD16 CARTPT CBLN2 CBLN4 CBS CBX5 CCDC102A CCDC8 CCK CCND2 CCNJ CD1C CD200 CD248 CD40 CD55 CD80 CD81 CD9 CDH18 CDH23 CDH3 CDH4 CDH5 CDH7 CDH8 CDH9 CDK5R2 CDK6 CDKL2 CDKN1A CDO1 CDX2 CDYL CFAP107 CFAP95 CFTR CHAT CHCT1 CHGB CHL1 CHODL CHRM2 CHRNA6 CHRND CIDEA CKM CLDN11 CLDN6 CLEC11A CLIP4 CLU CLVS1 CLVS2 CNR1 CNTLN CNTN2 CNTNAP2 CNTNAP5 COL11A1 COL11A2 COL12A1 COL16A1 COL19A1 COL1A2 COL21A1 COL23A1 COL24A1 COL5A2 COX6B2 CPAMD8 CPEB1 CPM CPNE7 CPNE8 CPNE9 CPXM1 CR1 CR1L CRABP2 CRHR2 CRIP3 CRISP2 CRMP1 CROCC CRTAC1 CRYAB CRYGD CSDC2 CSMD3 CSRP2 CTNND1 CTSA CTTNBP2NL CUL1 CXCL1 CXCL14 CXCR1 CYB5R1 CYP1A1 CYP21A2 CYS1 CYTL1 DAB1 DACT2 DBF4 DBX1 DDAH2 DDIT4L DDX25 DEGS1 DEMA1 DENND1C DEPDC5 DGKI DHX36 DHX40 DIO3 DISP2 DKK2 DKK3 DLEC1 DLK1 DLX5 DMRTA2 DNAH10 DNAI3 DNAJC4 DNAJC6 DNM3 DPH1 DPP10 DPP6 DPYS DPYSL4 DPYSL5 DRC11 DRC8 DRD2 DRD4 DRD5 DSC3 DSCAM DSCAML1 DSE DTNA DUOX1 DYNLT4 DYNLT5 DYRK3 DZIP1 E2F6 EBF1 ECE2 EDN3 EDNRB EFEMP1 EFS EGFLAM EIF1B ELAVL3 ELF1 ELN ELOVL3 EMX2 EN2 ENPEP ENPP2 EOMES EPHA10 EPSTI1 ERGIC2 ERMN ERN1 ESR1 ETV2 EVX2 EYA4 F2RL3 FABP3 FABP5 FADS2 FAHD2B FAIM2 FAM135A FAM135B FAM43B FAM78B FAM89A FAS FBLIM1 FBLN2 FBN1 FBN2 FBRSL1 FBXO39 FBXO47 FBXO6 FCAR FER1L5 FERD3L FERMT2 FES FEZF2 FGF12 FGF3 FGF8 FLI1 FLRT2 FLT1 FMN2 FMOD FNDC1 FOXA2 FOXB1 FOXB2 FOXC2 FOXE1 FOXF2 FOXG1 FOXI3 FOXL2 FRZB FXYD7 FZD10 GABBR2 GABRA1 GABRA4 GABRB2 GABRD GABRG2 GABRG3 GAD2 GAL3ST3 GALNT13 GALR1 GALR2 GAS2 GAS7 GATA4 GATA5 GBX2 GCA GCM2 GDAP1L1 GDF1 GDF7 GDNF GFI1 GHSR GIT1 GJA3 GJA4 GJA5 GJD2 GLB1L3 GLI3 GLIPR1L1 GLIPR1L2 GLIS3 GLP1R GLT1D1 GLYATL2 GNA15 GNAL GNG4 GNPNAT1 GOLGA4 GOLGA8A GP2 GPD2 GPR137B GPR150 GPR83 GPSM3 GPX3 GREM1 GRIA4 GRID1 GRIN2A GRIN2B GRM3 GRM6 GRP GSC2 GSS GSX1 GUCY2D GYPC HAAO HAL HAND1 HAPLN3 HAPLN4 HAS1 HAS2 HDAC9 HECW1 HES3 HES6 HFM1 HHIP HIF3A HLA-DMA HLX HMSD HMX2 HMX3 HNF1B HOPX HOXA1 HOXA10 HOXA2 HOXA4 HOXA5 HOXA6 HOXA7 HOXA9 HOXB13 HOXB4 HOXB7 HOXC12 HOXC13 HOXC9 HOXD10 HOXD11 HOXD12 HOXD13 HOXD8 HOXD9 HPCA HPSE2 HRH3 HRK HS3ST2 HS3ST3A1 HS3ST4 HS3ST6 HSPA1B HTR1A HTR1B HTR4 HTR5A HTR7 HTRA1 HTRA3 HVCN1 ID4 IFNGR2 IGF2BP1 IGF2BP3 IGFBP3 IGSF21 IHO1 IL23A IL4I1 INA INSM1 IQSEC1 IRAK3 IRF4 IRF8 IRX1 ISL1 ISL2 ISM1 ITGA8 ITGB3 ITIH5 ITPRIPL1 JAK3 JAM2 JAM3 JDP2 KCNA1 KCNA2 KCNA3 KCNA4 KCNAB2 KCNC1 KCNC3 KCNE1 KCNE3 KCNH7 KCNH8 KCNIP1 KCNIP4 KCNJ2 KCNJ6 KCNK12 KCNK2 KCNK3 KCNK9 KCNMA1 KCNMB2 KCNQ1 KCNQ5 KCNS1 KCNS2 KCNS3 KCTD12 KEAP1 KHDRBS2 KIAA1217 KIAA1614 KIF19 KL KLF11 KLF14 KLHL17 KLHL21 KLHL3 KLHL38 KLK7 KNG1 KRT19 KRT32 KRT7 LAMA2 LAMA4 LAYN LCE1D LCE3A LCP2 LDHB LDHD LEMD1 LEP LGI1 LHCGR LHFPL2 LHFPL3 LHFPL4 LHX1 LHX8 LIMD2 LIN28B LMO2 LMO4 LMOD1 LNX1 LONRF1 LPAR1 LPAR3 LRAT LRFN5 LRP4 LRRC3B LRRC4 LTBP4 LTC4S LUZP1 LVRN LY6G5C LYPD5 MACC1 MACF1 MAD2L2 MADCAM1 MAFB MAGI2 MAL MAP1A MAP3K9 MAP4K1 MAPK10 MAPK4 MARK1 MARVELD1 MAST4 MCAM MCF2L MCOLN2 MDFIC MDGA2 ME3 MEA1 MEGF10 MEI1 MEIS2 METAP1 MFSD1 MGAT5B MINPP1 MIXL1 MLLT10 MME MMP14 MMP23B MNX1 MOGAT3 MOV10L1 MPDU1 MRM1 MSC MT3 MTNR1B MUC1 MYBL2 MYEF2 MYH14 MYO7A MYOD1 MYPOP N4BP2L1 NAALAD2 NACAD NAGS NCAM2 NCKAP5 NDRG2 NDRG4 NDUFAF3 NDUFS2 NEDD4 NEFH NEFM NEIL3 NELL1 NETO1 NEU1 NEUROD1 NFKBIL1 NID1 NID2 NKAPL NKX2-1 NKX2-2 NKX2-3 NKX2-4 NKX2-6 NKX2-8 NKX6-1 NKX6-2 NLRC5 NMBR NOTUM NOVA1 NPAS4 NPBWR1 NPHS2 NPPC NPR2 NPTX2 NPY NR2E1 NR2F1 NR2F2 NRG1 NRIP2 NRIP3 NRN1 NRXN1 NT5C1A NTNG2 NXPH2 OAF OCA2 ODC1 OLFM3 OLIG2 OLIG3 ONECUT1 ONECUT3 OPCML OPRM1 OR10J5 OSR1 OTOP1 OTOP2 OTX1 OTX2 OVCH2 P2RX7 P2RY6 PACSIN3 PAM PAMR1 PANX2 PAPOLB PAQR9 PARVA PAX1 PAX3 PAX5 PAX6 PAX7 PAX9 PCBP1 PCDH17 PCDH8 PCDHA1 PCDHB14 PCDHB15 PCDHB3 PCDHB4 PCDHB6 PCDHGA4 PCSK1 PCSK2 PDCD1 PDCD1LG2 PDE1C PDE4B PDE9A PDGFA PDGFRA PDGFRB PDLIM2 PDLIM4 PDPN PDX1 PEAR1 PENK PER1 PET117 PFN3 PHACTR3 PHC3 PHLDA3 PHOX2A PHOX2B PHYHIPL PI15 PIGV PIK3R1 PIP PITX1 PITX2 PKDCC PKN1 PKP1 PLAT PLAU PLCE1 PLD5 PLEKHG3 PLEKHG7 PLEKHN1 PLSCR4 PLTP PLXDC1 PNPLA5 PODN POLD2 POLE2 POMC PON3 POPDC1 POU2F2 POU3F3 POU4F1 POU4F2 POU4F3 PPFIA2 PPP1R12C PPP1R14A PPP1R14C PPP1R16B PPP1R2 PPP2R3A PRAP1 PRDM13 PRDM14 PRDM16 PRDM5 PRDM8 PRDX5 PREX2 PRICKLE2 PRKCB PRKG1 PRLHR PRMT8 PROK2 PROKR2 PROM1 PRR14 PRRX1 PSD PTCH1 PTF1A PTGDR PTGER2 PTGS2 PTH2 PTN PTPRN PTPRO PTPRR PUS3 PYCARD PYGO1 PYY QRFPR QSOX2 RAB12 RAB19 RAB22A RAB6B RALBP1 RALYL RASGEF1B RASGRF2 RASGRP2 RASSF1 RASSF10 RASSF2 RASSF6 RAX RBP1 RCL1 RELN REM1 RFX4 RFX8 RGL3 RGS17 RGS22 RIMBP2 RIN2 RING1 RIPPLY2 RNF182 ROBO1 ROBO4 RPH3A RPS6KA2 RSPO1 RSPO2 RSPO4 RUNX3 RUSC1 RYR1 RYR2 RYR3 S100A8 SALL1 SALL3 SAMD13 SCARA5 SCD5 SCG3 SCGB3A1 SCGN SCN3B SCNN1B SCUBE1 SCUBE3 SDHAF1 SEMA4B SEMA7A SERPINA12 SEZ6 SFRP1 SFRP2 SFRP5 SFXN5 SGIP1 SGK1 SH2B3 SH3D19 SHISA3 SHOX2 SIGLEC12 SIL1 SIM1 SIM2 SIPA1 SIX6 SLC10A4 SLC12A5 SLC13A5 SLC16A1 SLC16A12 SLC18A2 SLC18A3 SLC1A2 SLC1A3 SLC22A16 SLC22A3 SLC24A2 SLC2A2 SLC30A10 SLC30A2 SLC32A1 SLC35C1 SLC35D3 SLC35F1 SLC38A11 SLC38A4 SLC44A2 SLC47A1 SLC5A7 SLC6A1 SLC6A15 SLC6A2 SLC6A3 SLC6A5 SLC7A10 SLC7A4 SLC9A3 SLFN11 SLFN12 SLIT2 SLITRK3 SMIM43 SNAP25 SNAP91 SNCA SNCAIP SND1 SNRPF SNTG1 SNX21 SNX32 SORCS3 SOSTDC1 SOX1 SOX11 SOX14 SOX17 SOX18 SOX21 SOX8 SP140L SP9 SPAG6 SPARC SPATS1 SPHKAP SPMIP5 SPRED2 SRD5A2 SRRM4 SSTR3 SSTR4 ST6GAL2 ST6GALNAC3 ST8SIA3 ST8SIA5 STAC STAC2 STAG3 STAT5A STK33 STMN2 STX1B SULF1 SUSD5 SV2C SYCP2L SYDE1 SYN2 SYN3 SYNE1 SYNPR SYPL2 SYT6 SYTL1 TAC1 TAL1 TATDN2 TBC1D1 TBC1D23 TBR1 TBX1 TBX18 TBX2 TBX20 TBX21 TBX5 TCERG1L TCF15 TCF4 TCL1A TEKTL1 TET1 TF TFAP2C TGFBR1 TGM2 TGOLN2 THBS4 THSD7A THY1 TIMP2 TLX1 TLX2 TLX3 TM4SF1 TMEM100 TMEM11 TMEM126B TMEM132C TMEM132D TMEM176B TMEM179 TMEM184A TMEM196 TMEM45A TMEM45B TMEM97 TMPRSS2 TNF TNFRSF10D TNFRSF8 TNRC6B TOM1 TOX TOX2 TP73 TRABD TRIB2 TRIM13 TRIM17 TRIM38 TRIM67 TRIM71 TRIM9 TRIP10 TRPC6 TRPC7 TRPM2 TSPAN2 TSPYL5 TSTD1 TTBK1 TTC23 TTC27 TTYH1 TUBA4B TUBB6 TWIST1 TXNDC11 TXNRD1 UAP1L1 UBA7 UCK1 UCP1 UFSP1 ULBP1 UNC5D UNCX USP44 UTF1 VAMP8 VANGL2 VAX1 VCAN VENTX VGF VGLL2 VGLL3 VIM VIPR2 VLDLR VPS28 VPS54 VSTM2A VSTM2B VSX1 VSX2 VWC2 WFDC5 WIF1 WIZ WNT16 WNT2 WT1 XKR4 YAP1 YBX2 YPEL1 ZBTB16 ZBTB47 ZC3H12D ZDBF2 ZDHHC22 ZFP42 ZFR2 ZIC1 ZIC4 ZIC5 ZIK1 ZNF132 ZNF154 ZNF177 ZNF208 ZNF283 ZNF300 ZNF334 ZNF385A ZNF454 ZNF471 ZNF48 ZNF501 ZNF502 ZNF512 ZNF513 ZNF518A ZNF560 ZNF577 ZNF578 ZNF660 ZNF662 ZNF667 ZNF677 ZNF75A ZNF804A ZNF814 ZNF85 ZPBP ZSCAN12 ZSCAN18 ZSCAN23 ZSWIM2
Column: Table_1.xlsx-TableS2-Unnamed_1
Caption: sites and 134 downregulated sites. The detailed differentially methylated CpG sites are shown in **Supplementary Table S1**  Click here for additional data file

Paper: PMC8567755 (part 1 of 2)
